Paper: PMC10280297
Gene lists read by software from the paper's tables and supplementary files (Rummagene). Names were converted to human gene symbols, whatever the organism studied; row order is not kept.

Column: Table_1.docx-0-Gene_name
Caption: genes were synthesized using Primer3 Input (version 0.4.0) software, and details are attached in **Supplementary Table 1**  Click here for additional data file
Genes (5): CYP11A1, CYP17A1, GCNA, HSD17B3, STAR
